Paper: PMC3995458
Gene lists read by software from the paper's tables and supplementary files (Rummagene). Names were converted to human gene symbols, whatever the organism studied; row order is not kept.

Column: 799.nxml--Unnamed_0
Genes (9): AGPAT3 LCLAT1 LPCAT1 LPCAT2 LPCAT3 LPCAT4 LPGAT1 MBOAT1 MBOAT7
